Paper: PMC7010774
Gene lists read by software from the paper's tables and supplementary files (Rummagene). Names were converted to human gene symbols, whatever the organism studied; row order is not kept.

Column: 41598_2020_59186_MOESM4_ESM.xlsx-SU_Table_IA-Supplementary_Table_IA_Used_RT-qPCR_primers
Caption: level of 1,552 genes changed with statistical significance (adjusted p-value < 0.01, Supplementary Table **IIA,C**)  Supplementary Information4
Genes (20): ADAM19, ATP6V1A, BCL2L11, CYP19A1, FMNL3, FSHR, GALNT7, GAPDH, INSIG1, LIFR, NEO1, NPR3, PGGHG, PTEN, PXDN, RARB, SDHA, SP110, STC1, TGFBR2

Column: 41598_2020_59186_MOESM4_ESM.xlsx-SU_Table_IC-Supplementary_Table_IC_Amino_acid_sequences_of_synthetic_peptides_used_in_targeted_proteomics_experiments
Caption: level of 1,552 genes changed with statistical significance (adjusted p-value < 0.01, Supplementary Table **IIA,C**)  Supplementary Information4
Genes (12): ADAM19, ATP6V1A, BCL2L11, FMNL3, GAPDH, LIFR, NEO1, PGGHG, PTEN, PXDN, SP110, TGFBR2

Column: 41598_2020_59186_MOESM4_ESM.xlsx-SU_Table_IIB-Unnamed_1
Caption: level of 1,552 genes changed with statistical significance (adjusted p-value < 0.01, Supplementary Table **IIA,C**)  Supplementary Information4
Genes (76): ANKRD50, APAF1, ARHGAP32, ARID5B, ARL5B, ARSB, ATRN, BCL2L11, BICD2, CADM1, CD164, CEP97, CERT1, CIT, CLCN3, COQ5, COX5A, CYB5B, CYP4V2, DIRAS3, EFCAB14, ELOVL5, ELP2, EPHB1, EPSTI1, EZR, FNIP2, GABARAPL1, GALNT7, GPC6, HACD3, HAUS6, INSIG1, IPMK, ITPR1, KLHL24, KPNA5, LCOR, LIFR, MAP2, MBNL3, MEIS2, MINDY2, MMP16, MTMR12, MYBL1, NEO1, NR1D2, OSMR, PDCD1LG2, PLXDC2, POGLUT3, POLR3G, PPP3R1, PRUNE2, PTEN, PURB, PWP1, RAB31, RARB, RGL1, SATB2, SFXN1, SLC22A23, SLC30A7, SLC38A1, SP110, SPCS3, TGFBR2, TMEM178B, TMTC4, TMX3, UHMK1, WDR1, WEE1, ZNF43

Column: 41598_2020_59186_MOESM4_ESM.xlsx-SU_Table_IID-Unnamed_1
Caption: level of 1,552 genes changed with statistical significance (adjusted p-value < 0.01, Supplementary Table **IIA,C**)  Supplementary Information4
Genes (58): ABCA1, ADAM19, AGFG1, ARID1B, ATP6V1A, ATP9A, BACE1, CDK6, CDV3, CERS2, CYP51A1, DDX55, DNAJB1, DNASE2, DNM3, DSTYK, DUSP3, FKBP9, FMNL3, FNIP1, FOXK1, FOXP1, GLE1, HEBP1, HIPK3, HSP90B1, IER5L, IRAK4, LAMC2, LMOD1, LYPLA1, MBOAT2, MECOM, MEGF8, MPRIP, MTMR4, NIPSNAP3B, NPR3, NRP2, PAFAH1B1, PCMTD2, PDS5B, PGGHG, PROS1, PRR14L, PXDN, RNF38, SLC26A2, SPSB1, STC1, SUMF2, TENT5A, TGFBR2, TTC38, TTC9, TXNRD1, WASHC4, ZFYVE26

Column: 41598_2020_Article_59186.nxml--Potential_hsa-miR-548ba_target_genes
Caption: linking the molecular functions of these proteins to their potential importance in folliculogenesis (Table **1**)  Potential target genes of hsa-miR-548ba and hsa-miR-7973 used in validation studies and their cellular functionsGene symbolBCL2L11GALNT7INSIG1LIFRNEO1PTENRARBSP110Potential hsa-miR-7973 target genesADAM19ATHL1ATP6V1AFMNL3NPR3PXDNSTC1Potential hsa-miR-548ba and hsa-miR-7973 common target geneTGFBR2
Genes (16): ADAM19, ATP6V1A, BCL2L11, FMNL3, GALNT7, INSIG1, LIFR, NEO1, NPR3, PGGHG, PTEN, PXDN, RARB, SP110, STC1, TGFBR2
